Source: Rummagene, which extracts columns of genes from supplementary tables. Genes are given as human symbols even where the study used another organism, and not in the table's order.

Genes (77): ENAH, NEMP1, TRIM71, HMGA1, ARID3A, LIN28B, KIAA1549, FANCA, DMP1, KIF2A, KPNA4, E2F7, AQP3, PLXNC1, CCNF, MYO1F, UCK2, MAP3K7, ZNF460, USP53, RAD18, NAA15, CDC25A, CPEB3, POTEE, SPINDOC, ZNF738, IPO9, STRBP, KCND3, KLRC3, KLHL23, ZSWIM5, NUP155, TMEM100, ESPL1, CRIM1, SIK1, XPOT, PSME3, RCC2, MCC, LRRC55, DNA2, E2F2, ZBTB20, IPO7, NAP1L1, LAMC1, CEP55, PRIM2, E2F3, TAOK1, DUSP9, IGF2BP2, PLAGL2, MTHFD1, SLC38A1, KCNK6, SLC24A4, KLRD1, ANGPTL3, NUP37, ACSM2B, DNAJC10, GIMAP4, CCNE1, CPD, SETD7, SESTD1, SMARCC1, CTDSPL2, CSNK1G1, IL6ST, ATAD5, NR6A1, BCAT1
Column: DataSheet_3.xlsx-Supplementary_Table_S3-mRNA
Caption: ncRNA–miRNA–mRNA regulatory relationships. Finally, we predicted 219 lncRNA–mRNA pairs and 31 circRNA–mRNA pairs ( **Supplementary Table 3**)  Click here for additional data file

Paper: PMC9484539
